Source: Rummagene, which extracts columns of genes from supplementary tables. Genes are given as human symbols even where the study used another organism, and not in the table's order.

Genes (18): CNRIP1 FOXI2 STOX2 RALYL SFRP1 KCNQ1 ADHFE1 SORCS1 KCNC2 KCNIP4 GFRA1 CBLN2 LONRF2 ECRG4 HKDC1 SLITRK1 EYA4 MEST
Column: oncotarget-07-62547.nxml--gene
Caption: the β-values of the only differential methylated CpG sites in the TSS 200, TSS **1**  List of 36 genes with the number of differentially methylated CpG site in the promoter more than 2FRZBGALR1PMEPA1RARRES2SLC6A5AZGP1C10orf81FAM110AGLRA3GSTM2HSD11B1MALPHACTR3SSTTMEFF2TNFRSF8TUSC3ZNF655

Genes (18): TMEFF2 GALR1 TNFRSF8 PMEPA1 GSTM2 HSD11B1 FRZB SLC6A5 ZNF655 SST AZGP1 RARRES2 FAM110A MAL PLEKHS1 PHACTR3 GLRA3 TUSC3
Column: oncotarget-07-62547.nxml--probe_number_1

Genes (36): SST KCNC2 MAL GLRA3 PLEKHS1 KCNIP4 CBLN2 RALYL TUSC3 RARRES2 HKDC1 EYA4 GFRA1 CNRIP1 FAM110A SFRP1 ECRG4 HSD11B1 FOXI2 GALR1 KCNQ1 PMEPA1 PHACTR3 SLC6A5 TNFRSF8 ADHFE1 FRZB MEST TMEFF2 GSTM2 SLITRK1 ZNF655 AZGP1 STOX2 LONRF2 SORCS1
Column: oncotarget-07-62547-s002.xlsx-Supplemental_table2-Supplemental_table_1_The_CpG_identity_and_average_methylation_level_of_the_36_genes
Caption: CpG identity and average methylation level of the 36 genes identified are shown in **Supplemental Table 1**

Paper: PMC5308745
